Paper: PMC7322918
Gene lists read by software from the paper's tables and supplementary files (Rummagene). Names were converted to human gene symbols, whatever the organism studied; row order is not kept.

Column: 13148_2020_870_MOESM2_ESM.xlsx-Supp_Table_1-Unnamed_5
Caption: Our single-site EWAS of ever vs never smokers (303 ever smokers vs **1**)  Additional file 2: Supplementary Table 1. Genome-wide differentially-methylated CpG sites associated with smoking status below a multiple testing threshold of P < 2.4e-07. Results are adjusted for age, sex, surrogate variables obtained by SVA, alcohol consumption and HPV16E6 seropositivity. Supplementary Table 2. - Genome-wide differentially-methylated CpG sites associated with alcohol consumption below a multiple testing threshold of P < 2.4e-07. Results are adjusted for age, sex, surrogate variables obtained by SVA, smoking status and HPV16E6 seropositivity. Supplementary Table 3. - Genome-wide differentially-methylated CpG sites associated with ~3-year survival below a multiple testing threshold of P < 2.4e-07. Results are adjusted for age, sex and surrogate variables obtained by SVA. Supplementary Table 4. Genome-wide differentially-methylated CpG sites associated with ~3-year survival below a multiple testing threshold of P < 2.4e-07. Results are adjusted for age, sex, surrogate variables obtained by SVA, smoking status, alcohol consumption and HPV16E6 seropositivity. Supplementary Table 5. Genetic instrumental variables (IVs) used in Mendelian randomization analyses to assess epigenetic mediation between prognostic factors and ~3-year survival. The final # SNPs denotes genetic IVs which both proxy a CpG and where the same position is available in the genome-wide association study of 3-year survival survival. Supplementary Table 6. Lookup of CpG sites in the MRCIEU EWAS Catalog across all EWAS analyses below a Bonferroni p-value threshold of 5.7e-08. Betas for all studies reporting beta values are calculated as a weighted mean, weighted by sample size. Supplementary Table 7. CpG sites (P<2.4e-7) associated with ~3-year survival adjusted for age, sex and surrogate variables obtained by SVA, compared against betas, standard errors and p-values at the same sites when comorbidity and stage are included as additional covariates in the EWAS model
Genes (35): AHRR, ALPP, ANPEP, ARRB1, CELF1, CNTNAP2, ETS2, ETV6, F2RL3, GFI1, GNG12, HNRNPA1, HS6ST1, IFIH1, ITPK1, LRP5, LRRC32, MGAT3, MGAT5, MOB3A, MYO1G, NFE2L2, PIK3R5, PRDM16, PRSS23, PTK2, RARA, SEMA7A, SLAMF7, SLC24A3, SMIM3, TANK, TPST1, WWC3, ZC3H3

Column: 13148_2020_870_MOESM2_ESM.xlsx-Supp_Table_3-Unnamed_5; 13148_2020_870_MOESM2_ESM.xlsx-Supp_Table_7-Unnamed_9
Genes (9): DNAH11, DNAJC25-GNG10, MED27, MYBPC1, NAV1, PAQR3, SIPA1L2, TRPS1, ZNF251

Column: 13148_2020_870_MOESM2_ESM.xlsx-Supp_Table_4-Unnamed_5
Genes (10): DMAC2, DNAH11, DNAJC25, GABBR1, GRIN2A, IL15, MYBPC1, NAV1, PAQR3, ZNF251

Column: 13148_2020_870_MOESM2_ESM.xlsx-Supp_Table_6-Unnamed_2
Genes (44): AHRR, ALPP, ANPEP, ARRB1, CAMKK1, CELF1, CNTNAP2, DMAC2, DNAH11, DNAJC25, DNAJC25-GNG10, ETS2, ETV6, F2RL3, GABBR1, GFI1, GNG12, GRIN2A, HNRNPA1, HS6ST1, IFIH1, IL15, JDP2, LRP5, LRRC32, MED27, MGAT3, MGAT5, MOB3A, MYBPC1, NAV1, NFE2L2, PAQR3, PRSS23, PTK2, RARA, SCN1A, SIPA1L2, SLAMF7, SLC24A3, SLC7A11, TPST1, TRPS1, ZNF251
